Gene lists read by software from the paper's tables and supplementary files (Rummagene). Names were converted to human gene symbols, whatever the organism studied; row order is not kept.

Genes (106): GAS2, FBXL19, ALPK1, LYL1, TGFBR1, IL32, PRICKLE3, EHD2, FRMD5, GRIA1, PIK3CB, BDNF, CTRB1, YPEL3, GMDS, SLC25A47, MPV17, MINPP1, TMEM191C, RPL4, LIPI, NR2E3, ORC6, CIMAP3, RGS4, ENKD1, P2RX6, TDRD6, SYNGR3, RUNX1T1, GID4, ACYP2, ABCC10, SIRT1, DMAC2L, ZNF283, ARL16, VARS2, MDM2, ZEB2, FNIP2, GJC3, SUSD6, CHRNA10, RGS16, CHD6, CLMB, NADSYN1, PPIA, PTPN5, ATXN7L1, CCDC179, CABP1, EXT2, ANKRD29, EBF2, CCDC30, SLC35D4, POU5F1, EFR3B, ARHGAP22, LRP12, IL19, TLE5, ZFAT, TRMT44, TM9SF4, PRSS3, RGS5, RALGDS, SPARC, AK6, KIFC3, ZNF133, ELP3, IL31RA, UBAC2, RIMS1, DNMBP, INTS11, GPR132, BTBD9, TOM1L1, LYPD1, TEX19, HOXA10, VPS35L, PLXNB3, NOTCH2, VDAC3, CDX1, DLC1, HMCES, ITGBL1, CCDC148, TNFRSF18, EFCAB6, IP6K1, PFKP, ABCG5, OPRM1, FKBP11, GPR22, PLEKHG6, WDR36, SLC35E4
Column: pnas.2501681122.sd01.xlsx-Table_S1B_MC-_substrates-Gene_ID

Genes (96): SLC34A2, NUCB2, ARID1B, ANKRD46, HSP90AA1, CILP, FADS2, ZNF510, COL9A1, HSD17B2, FCRLA, PSMD4, CD84, INPP5J, ARHGAP33, PATE1, CLUL1, KLK12, PRKCSH, ATOSA, TMEM244, DYSF, PAQR6, NKAIN3, SPRED3, MTLN, LRRC15, PDE1A, AMMECR1L, DNASE2B, DLAT, ANKZF1, RAPGEFL1, HDAC9, MAT2B, EFNA1, FOLH1, ZNF561, DPH1, ZNF106, UPK1B, PPP1R14A, LARGE1, DDX31, ZNF69, VWA2, KIAA1328, CD1E, APEX2, GRIK4, NCAPD2, GJD4, EGLN2, NAT8, BPIFB6, NKAIN4, ISL2, P2RX7, IL7R, ZNF488, NPSR1, FCRL2, TMTC4, CLPTM1L, ASAP3, PCK1, IRGQ, TRAF3IP2, CRTAM, PLPPR5, NEIL1, PDGFB, MTERF3, ZNF181, GRID1, CXCL16, CFAP418, RCAN1, DDIAS, COL6A1, CD247, NFE2, CLEC6A, DCHS2, EYA2, SIPA1L2, CHGA, CDH16, RPL14, CEP290, DEFB107B, PCNP, RBP5, TRABD2A, TRAPPC6B, SNX19
Column: pnas.2501681122.sd01.xlsx-Table_S1C_Non-MC-_substrates-Gene_ID

Genes (5): EFR3B, FKBP11, NADSYN1, IL32, HOXA10
Column: pnas.2501681122.sd02.xlsx-Table_S2A-Unnamed_2

Paper: PMC12377780
